Paper: PMC7824086
Source: Rummagene, which extracts columns of genes from supplementary tables. Genes are given as human symbols even where the study used another organism, and not in the table's order.

Column: genes-12-00045.nxml--Symbol
Caption: six genes were predicted as possible targets of miR-146a using TargetScan (Figure 1F and **Table 2**)  Predicted targets of upregulated miR-146a in MDA-MB-468 suspension cellsSTC1SBSPONRIMS2RCSD1NRP2MAPT
Genes (6): MAPT NRP2 RCSD1 RIMS2 SBSPON STC1
